Paper: PMC3940021
Source: Rummagene, which extracts columns of genes from supplementary tables. Genes are given as human symbols even where the study used another organism, and not in the table's order.

Column: 1471-2164-15-156-S1.xlsx-all_q_0_1-has_gsymb_gene_symbol; 1471-2164-15-156-S1.xlsx-q_0_1_delete_control_genes-has_gsymb_gene_symbol; 1471-2164-15-156-S1.xlsx-q_0_1_deleted_control_annotated-has_gsymb_gene_symbol
Caption: during the peri-implantation stage of development. We used the gene lists of q < 0.**1**  Additional file 1: Table S1Microarray results  Click here for file
Genes (1942): A1CF, A2M, AAR2, AARSD1, AATF, ABCA1, ABCA3, ABCA5, ABCB1, ABCC5, ABCG2, ABHD10, ABHD13, ABHD14B, ABHD4, ACAA2, ACAD8, ACO2, ACOT13, ACOX2, ACP1, ACSL1, ACSM3, ACSS3, ACTA1, ACTB, ACTR10, ACTR1A, ACTR3, ADAM17, ADAM9, ADAMTS1, ADAMTS2, ADGRA3, ADIPOR1, ADIRF, ADK, ADSS1, AFAP1, AFG3L2, AFMID, AGFG1, AGO3, AGTPBP1, AHCYL2, AHR, AHSA1, AK5, AK7, AKAP13, AKAP17A, AKAP8L, AKR1A1, AKR1E2, AKTIP, ALAS1, ALDH1L2, ALDH7A1, ALDOB, ALG13, ALG2, ALG8, ALKAL2, ALKBH1, ALKBH6, ALKBH8, ALOX5AP, AMPD1, ANAPC13, ANAPC15, ANGPTL2, ANK3, ANKRD26, ANKZF1, ANLN, ANP32B, ANTKMT, ANXA4, AP1B1, AP2A2, AP3B1, AP4M1, AP4S1, AP5M1, APBB1, APH1A, APOB, APOBEC3C, APOE, APOOL, APTX, AQP10, AQR, ARAP3, ARFGAP3, ARHGAP1, ARHGAP29, ARHGAP35, ARHGAP5, ARHGEF26, ARHGEF28, ARHGEF6, ARID4A, ARID4B, ARL2, ARL4C, ARL6IP1, ARL8B, ARMC10, ARMC6, ARMH3, ARPC1A, ARPC4-TTLL3, ARRDC1, ARSL, ASAP1, ASB6, ASB8, ASH1L, ASIP, ASPA, ATAD2, ATF6, ATF7IP, ATG4A, ATM, ATP1A4, ATP1B4, ATP23, ATP2B1, ATP2C1, ATP5MC2, ATP5ME, ATP6V0E1, ATP6V0E2, ATP6V1B2, ATP6V1C1, ATP6V1C2, ATP6V1F, ATP6V1G2, ATPAF1, ATXN2L, AURKB, AUTS2, AZGP1, AZI2, AZIN1, B2M, B3GALT2, B3GALT6, B3GAT2, B3GNT5, B4GALT3, B9D1, BAALC, BACC1, BAG3, BASP1, BAZ2B, BBX, BCAR1, BCAT1, BCLAF1, BECN1, BEST2, BEX2, BEX3, BHLHE40, BICRA, BID, BIRC2, BIRC6, BLNK, BLTP3A, BMP2, BMP7, BOD1, BORCS5, BORCS6, BPHL, BPI, BPIFA2, BPTF, BRCA2, BRD10, BRD4, BRI3, BROX, BRPF1, BTBD6, BTBD9, BUD23, C11orf58, C19orf47, C1GALT1C1, C1QTNF4, C1R, C1S, C1orf198, C1orf74, C22orf39, C2CD4A, C2orf68, C4BPA, C6orf89, C7, C8A, CACNA2D1, CACNB2, CACNB4, CACYBP, CADPS2, CALCR, CALD1, CALHM4, CALM2, CAMLG, CAMP, CAMSAP3, CAMTA1, CANX, CAPN2, CAPSL, CAPZB, CARM1, CASP14, CASP2, CASP3, CASP7, CAST, CBFB, CC2D2B, CCAR1, CCDC124, CCDC136, CCDC14, CCDC15, CCDC167, CCDC169, CCDC186, CCDC34, CCDC51, CCDC93, CCL14, CCL16, CCL21, CCNA1, CCNDBP1, CCNG2, CCNI, CCR9, CCT3, CCT6A, CD19, CD2BP2, CD46, CD58, CD63, CD74, CD79A, CD9, CDAN1, CDC42EP2, CDC45, CDC5L, CDH10, CDH5, CDHR3, CDIP1, CDKL3, CDKN2A, CDKN3, CEBPD, CEBPG, CENPI, CENPW, CEP192, CES1, CES3, CFAP119, CFAP20, CFAP36, CFAP44, CFAP45, CFDP1, CFI, CGAS, CGGBP1, CGNL1, CGREF1, CHCHD1, CHCHD5, CHD2, CHD4, CHD6, CHEK1, CHMP6, CHPT1, CHRAC1, CHURC1, CIAO2B, CIBAR1, CIMAP1B, CIMIP1, CITED2, CITED4, CKAP4, CLASP2, CLDN1, CLDN10, CLDN11, CLDN5, CLDN8, CLEC14A, CLEC16A, CLEC1A, CLIC1, CLMN, CLN5, CLN8, CLTB, CLTC, CMKLR2, CMTM3, CNDP1, CNEP1R1, CNN1, CNN3, CNOT6L, CNOT7, CNP, CNPPD1, CNTNAP4, CNTROB, COA3, COA8, COBLL1, COG2, COG4, COG7, COL13A1, COL18A1, COL1A2, COL3A1, COL4A3, COL5A1, COL5A2, COLEC11, COMMD2, COPZ1, COQ8B, CORO1B, COTL1, CPAP, CPE, CPEB2, CPN1, CPNE4, CPS1, CPSF2, CPSF3, CPSF7, CREBZF, CRIP1, CRISPLD2, CROT, CRTAP, CRTC3, CRY1, CRY2, CRYBG2, CRYGS, CRYL1, CRYZL1, CSDE1, CSNK1A1, CSPP1, CSTA, CSTB, CSTF3, CSTPP1, CTBS, CTC1, CTNNB1, CTNNBL1, CTR9, CTSF, CTSK, CTTN, CTTNBP2NL, CUEDC2, CUL4A, CWC27, CXCL14, CXXC1, CXXC5, CYB561D2, CYB5R1, CYP19A1, CYP2C18, CYP2D6, CYP2E1, CYP3A4, CYP4F3, CYSLTR2, CYSTM1, CYTH1, DAB2, DAP, DAZAP1, DAZAP2, DCAF6, DCLRE1A, DCPS, DCST1, DDHD1, DDIT3, DDRGK1, DDX1, DDX21, DDX39B, DDX42, DDX46, DDX5, DDX52, DDX56, DDX6, DEAF1, DECR1, DECR2, DEDD, DENND4B, DENND6A, DENND6B, DEPDC5, DERL1, DESI2, DEUP1, DGCR6L, DGCR8, DHCR7, DHFR, DHPS, DHX15, DHX29, DHX9, DIPK1A, DIRAS3, DIS3, DIS3L2, DKK1, DMP1, DMTF1, DMXL1, DNAAF11, DNAAF19, DNAH14, DNAJC12, DNAJC14, DNAJC19, DNAJC9, DNMT3A, DOCK7, DPH2, DPP3, DPY30, DPYD, DR1, DRAM2, DSPP, DST, DUSP10, DUSP19, DUSP26, DVL3, DYNC1H1, DYNC1I2, DYNC1LI2, DYNC2LI1, DYNLL2, DYNLRB1, DYNLT2B, DYNLT3, EBP, ECI1, EDC4, EDEM2, EEA1, EEF1A1, EEF1A2, EEF1AKMT2, EEF1B2, EEF1G, EEF2, EFCAB12, EFCAB14, EGFLAM, EGFR, EGLN3, EGR1, EHBP1L1, EHF, EI24, EID1, EID2, EIF1AX, EIF2AK1, EIF2AK4, EIF2B1, EIF3C, EIF3D, EIF3E, EIF3F, EIF3H, EIF3L, EIF3M, EIF4A2, EIF4A3, EIF4EBP3, EIF4G2, EIF4H, EIF5A, ELF2, ELK3, ELOA, ELOF1, ELOVL3, ELOVL6, ELP1, EMC7, EML2, EML3, EML4, EMX2, ENAM, ENGASE, ENTPD2, EPAS1, EPHB3, EPHX2, ERH, ERMN, ESD, ESS2, ESYT2, ETNK2, ETV2, EVA1A, EVI5L, EXD1, EXO1, EXOC2, EXOC3L4, EXOSC2, EXOSC3, EXOSC4, EXOSC9, EYA3, F11R, F2RL1, FAIM2, FAM111B, FAM120A, FAM135A, FAM13B, FAM162A, FAM174C, FAM20A, FAM216B, FAM32A, FAM3D, FAM81B, FAN1, FANCD2, FARP1, FASN, FAU, FBH1, FBXL15, FBXL3, FBXL5, FBXO22, FBXO31, FBXO44, FBXO7, FCGR2B, FDXR, FEZ1, FEZ2, FFAR4, FGD4, FGD5, FGFR1, FGFR1OP2, FHAD1, FHIP2A, FHIP2B, FIBIN, FILIP1L, FIRRM, FKBP11, FKBP2, FKBP3, FKBP6, FLAD1, FLNB, FLNC, FLVCR2, FMNL2, FMNL3, FMO1, FN1, FNBP4, FNDC3B, FOXN3, FOXO1, FREM1, FRG1, FRY, FUCA2, FUS, FUT2, FXR1, FXYD6, FZD1, FZR1, GAL3ST2, GALC, GALNS, GAS6, GBA3, GCLC, GCLM, GCNT3, GCSH, GDPD1, GEMIN6, GGACT, GGH, GGPS1, GID8, GIMAP5, GINM1, GINS4, GIPC1, GJB1, GJB2, GJC1, GLE1, GLI3, GLP1R, GLRX, GLTP, GLUD1, GLUL, GLYAT, GMEB1, GMFG, GMIP, GMNN, GMPR2, GNA14, GNAI2, GNAS, GNB1, GNB1L, GNG3, GNG5, GOLGA2, GOLGA4, GOLGA5, GOLGB1, GOLIM4, GOLM2, GOLPH3, GON7, GP9, GPAM, GPAT4, GPATCH3, GPATCH4, GPC1, GPR143, GPRASP2, GPRC5C, GPSM2, GPT, GPT2, GPX8, GRB14, GRB7, GREB1, GRIK2, GRIP1, GRK3, GRK6, GSAP, GSDMD, GSKIP, GSPT1, GSTA1, GSTM1, GSTP1, GSTZ1, GTF2F2, GTF2H3, GTF2H5, GTF3A, GTF3C3, GTPBP8, GUCD1, GUCY1B1, GUK1, GUSB, H2AC11, H2BC5, H3-3A, HACD3, HACL1, HADHA, HARS2, HAUS1, HAX1, HBP1, HCRTR2, HDHD5, HELZ, HEPACAM2, HERC2, HERPUD2, HEXB, HEY2, HIGD1B, HIKESHI, HLA-A, HLA-C, HMGB1, HMGN4, HMGXB4, HNF4A, HNRNPC, HNRNPH2, HNRNPK, HOMER3, HOXA10, HP1BP3, HPS3, HPX, HR, HS2ST1, HS3ST1, HSD11B1, HSD17B10, HSF2, HSH2D, HSP90AA1, HSP90AB1, HSP90B1, HSPA4, HSPA6, HSPA8, HSPB3, HSPBP1, HSPD1, HSPE1, HTRA4, HUS1, HYAL2, HYAL3, IARS1, IBTK, ICE1, ID2, IFI27, IFI44L, IFITM1, IFNA7, IFNAR2, IFT122, IFT52, IFT80, IFT88, IGBP1, IGF2, IGFBP5, IGFBP7, IGSF10, IK, IL12B, IL16, IL3RA, ILDR1, ILF2, ILK, IMMT, IMPA2, IMPACT, INA, INSIG2, INTS11, INTS2, INTS3, INTS9, IQGAP3, IRF2BPL, IRF9, ISOC1, ITGA2B, ITGA8, ITGB1BP1, ITGB1BP2, ITGB3, ITGB4, ITGB5, ITM2A, IZUMO4, JAKMIP1, JAM2, JMJD6, JOSD1, JUN, JUND, KANSL1L, KANSL3, KAT8, KATNA1, KATNAL1, KCNB1, KCNMB1, KCNN3, KCNQ1, KCTD9, KDM4B, KDM5B, KDM6A, KDM7A, KDR, KGD4, KHDC4, KHNYN, KIAA1549, KIF1C, KIF20A, KIF2A, KIF3A, KIN, KIT, KIZ, KLC1, KLF10, KLF2, KLF3, KLF4, KLHDC2, KLHL10, KLHL5, KMT2A, KPNA1, KRCC1, KRR1, L3MBTL2, LAMA2, LAMB1, LAMTOR3, LAPTM4B, LCMT1, LCN2, LCP1, LCP2, LDB2, LDHC, LEAP2, LENG1, LFNG, LGALS1, LGMN, LHX3, LHX9, LIG1, LIMS2, LIX1L, LMBR1, LMBRD1, LMBRD2, LMOD3, LPAR1, LPAR2, LPAR6, LPGAT1, LRATD1, LRFN5, LRP6, LRRC1, LRRC34, LRRC45, LRRC46, LRRC47, LRRFIP1, LRSAM1, LRTOMT, LSM12, LSM3, LSM7, LTBP1, LUC7L3, LXN, LY6D, LY86, LY96, LYAR, LYN, LYPLA1, LYPLAL1, LYRM7, LYSMD1, MAB21L4, MACROH2A1, MAD2L2, MADD, MAGOHB, MAGT1, MAMDC4, MAN2A2, MAN2B1, MAOB, MAP3K13, MAP3K6, MAP3K8, MAP7D1, MAPK3, MAPK7, MAPK8IP3, MAPKAP1, MAPKAPK5, MARCHF6, MARCHF7, MASP2, MAST1, MAST4, MAT2B, MATN2, MBL2, MC2R, MCCC1, MCCC2, MCEE, MCM2, MDH2, MDK, ME3, MED15, MED6, MEIS2, MEPCE, MERTK, METAP1, METTL21A, METTL2B, MFAP1, MFAP4, MFN2, MGAT1, MGAT2, MIA3, MICOS13, MIMS2, MINDY3, MKKS, MKNK1, MLF1, MMADHC, MMP28, MMP7, MMRN1, MND1, MNDA, MOB4, MOBP, MOGAT2, MOGS, MORF4L1, MOSPD2, MOV10, MPLKIP, MPV17L2, MRPL18, MRPL28, MRPL3, MRPL30, MRPL33, MRPL34, MRPL35, MRPL36, MRPL50, MRPL53, MRPL57, MRPS10, MRPS12, MRPS16, MRPS17, MRPS26, MS4A4A, MSH6, MSRA, MSRB2, MST1R, MSTN, MT1E, MTA2, MTMR6, MTMR9, MTRF1, MTRF1L, MTRR, MXD4, MXI1, MYBPH, MYCBP, MYD88, MYH10, MYLIP, MYO1A, MYO1G, MYOZ1, NAA15, NAA50, NAALADL2, NACA, NADSYN1, NAE1, NAGA, NAGLU, NALF1, NANOS1, NAP1L1, NAP1L3, NAPA, NARF, NAT10, NAT9, NAXD, NBL1, NCAM1, NCAPG2, NCK1, NCKAP5, NCOA1, NCOR1, NDC1, NDFIP1, NDN, NDST2, NDUFAF2, NDUFAF4, NDUFB1, NDUFB11, NDUFC2, NEBL, NECTIN4, NEDD1, NEDD8, NEFH, NEFL, NELFB, NELL2, NFIC, NFKBIB, NGFR, NIPSNAP1, NIPSNAP3A, NKAP, NKTR, NKX6-2, NLRC5, NME3, NMRK1, NMU, NOL10, NOL7, NOP16, NOP2, NOP53, NPHP1, NPR1, NR1H4, NR1I2, NR2F2, NR3C1, NRAP, NSD3, NSL1, NSMCE1, NSMCE4A, NT5C2, NTPCR, NTRK2, NUDCD2, NUDCD3, NUDT15, NUDT4, NUDT7, NUDT8, NUDT9, NUMA1, NUP133, NUP37, NVL, NWD2, NXT1, OAZ1, OAZ2, OBSCN, OCLN, OFD1, OGA, OGDHL, OGFOD3, OGT, OLFM1, OPA3, OPALIN, OR1J4, OR1M1, OR7A17, ORC4, ORMDL1, ORMDL2, ORMDL3, OSBPL1A, OSBPL3, OSBPL5, OSGEP, OSTF1, OTULIN, OXNAD1, OXR1, OXT, P3H2, PAAF1, PACRG, PACRGL, PACSIN2, PAK1IP1, PALLD, PALS1, PANK2, PAQR8, PARD3, PARD6G, PARP1, PARP3, PARP4, PATL1, PAXIP1, PAXX, PBDC1, PBX4, PCCA, PCDH11X, PCF11, PCM1, PCNT, PCOLCE, PCSK1N, PDCD4, PDCD5, PDCL3, PDE4DIP, PDE8A, PDE9A, PDGFRL, PDLIM3, PDLIM5, PDRG1, PDS5A, PDZRN4, PEAR1, PEF1, PENK, PEPD, PERP, PEX11B, PEX14, PEX2, PEX7, PFDN1, PFN2, PGCKA1, PGLYRP2, PGR, PGRMC1, PHF1, PHF14, PHF2, PHF20L1, PHF7, PHIP, PHKA2, PHKG1, PHLDB1, PHYH, PHYHD1, PI4K2A, PI4K2B, PIK3C3, PIK3CB, PIK3R1, PIM2, PIN4, PIP4K2C, PIPOX, PITPNC1, PITRM1, PKD1, PKIB, PKIG, PLA2G10, PLA2G1B, PLA2G4D, PLAAT1, PLCE1, PLEK, PLEKHG3, PLLP, PLSCR1, PMM1, PMM2, PNISR, PNKD, PNMT, POC1B, POGLUT2, POGZ, POLA2, POLDIP2, POLDIP3, POLL, POLR2B, POLR3A, POMGNT1, PON3, POPDC3, POT1, POU1F1, POU2AF3, POU3F3, PPA1, PPA2, PPARD, PPDPF, PPFIA4, PPFIBP1, PPFIBP2, PPIA, PPID, PPIF, PPIG, PPIL4, PPM1B, PPOX, PPP1CA, PPP1R12C, PPP1R13L, PPP1R21, PPP1R7, PPP2CA, PPP2R2A, PPP3CA, PPP3CB, PPP4R3B, PPP6R3, PRCC, PRDM1, PRDM6, PRDX5, PREB, PREP, PREPL, PREX1, PRG3, PRIM2, PRKAA2, PRKACA, PRKAG3, PRKAR1A, PRKD2, PRMT2IP, PRMT9, PROSER1, PRPF39, PRPS1, PRPS2, PRR15L, PRRX1, PRRX2, PRSS16, PRSS27, PSEN2, PSMC2, PSMD1, PSMD14, PSMG3, PSMG4, PSTK, PTCH1, PTER, PTGES3, PTMA, PTP4A2, PTPN11, PTPN12, PTPN20, PTPN3, PTPRK, PTRH1, PTRHD1, PTS, PTTG1, PUS10, PUSL1, PWP1, PWP2, PWWP3B, PXDC1, PXYLP1, PYGL, QKI, QNG1, RAB11B, RAB11FIP2, RAB19, RAB24, RAB3GAP1, RAB3GAP2, RAB3IP, RAB8A, RABEP1, RABIF, RACK1, RAD50, RAD51AP1, RAD51C, RAF1, RALA, RALB, RALBP1, RAMP3, RAN, RAP1GAP, RAP1GDS1, RAPGEF2, RAPSN, RARA, RARRES1, RARS1, RASA2, RASAL2, RASL11A, RASSF2, RBBP6, RBBP7, RBM10, RBM12, RBM15, RBM17, RBM19, RBM22, RBM28, RBM42, RBM6, RBM7, RBSN, RCBTB2, RDH11, REC8, REG3A, RESF1, RFC1, RFXANK, RGS3, RGS5, RHOF, RHOG, RHOT1, RHOU, RIBC2, RIC8A, RIMBP2, RIMS4, RMDN1, RMND5A, RMND5B, RNF13, RNF130, RNF146, RNF17, RNF208, RNF214, RNF216, RNF220, RNF26, RNF40, RNPEPL1, RNPS1, ROCK1, ROPN1L, RPF1, RPF2, RPL10, RPL11, RPL12, RPL13A, RPL14, RPL17, RPL18, RPL18A, RPL21, RPL22L1, RPL23, RPL23A, RPL24, RPL26, RPL27, RPL27A, RPL30, RPL31, RPL32, RPL34, RPL35, RPL35A, RPL36A, RPL37, RPL37A, RPL39, RPL4, RPL5, RPL6, RPL7, RPL7A, RPL7L1, RPL9, RPLP0, RPRD1A, RPRD1B, RPS10, RPS11, RPS12, RPS13, RPS14, RPS15, RPS15A, RPS16, RPS18, RPS2, RPS20, RPS21, RPS24, RPS25, RPS26, RPS27, RPS27A, RPS28, RPS3, RPS3A, RPS4X, RPS6, RPS6KA1, RPS6KA3, RPS7, RPS8, RPUSD1, RRBP1, RRN3, RRP36, RSPH14, RSPH9, RSRC2, RTL8C, RUNDC3B, RUSC2, RUVBL2, RWDD1, RXFP2, RXYLT1, S100A13, S1PR1, SAP18, SART1, SAT1, SAV1, SCAF8, SCAND1, SCARB1, SCARB2, SCGN, SCP2, SCPEP1, SCRN2, SDAD1, SDE2, SDHC, SEC22C, SEC31A, SEC31B, SEC63, SECISBP2, SECISBP2L, SEH1L, SELENOF, SELENOO, SELENOP, SELENOW, SELP, SEMA6D, SENP1, SEPTIN5, SERPINA11, SERPINA3, SERPINB6, SERPINB7, SERPINI1, SERTAD2, SF1, SF3A1, SF3B5, SFR1, SFRP4, SFT2D1, SFXN1, SFXN4, SGTA, SH3BGRL, SH3BP5, SH3GL1, SH3GL2, SH3GL3, SHC1, SHISAL2A, SHMT1, SIAH2, SIRAL2, SIRT1, SKA3, SKAP1, SLAIN1, SLAIN2, SLC12A8, SLC17A3, SLC18A2, SLC19A1, SLC1A1, SLC20A2, SLC22A6, SLC23A3, SLC25A10, SLC25A17, SLC25A22, SLC25A25, SLC25A30, SLC25A39, SLC25A42, SLC25A53, SLC27A6, SLC28A3, SLC35F3, SLC38A1, SLC38A11, SLC39A1, SLC39A3, SLC3A1, SLC45A2, SLC46A1, SLC46A3, SLC47A1, SLC4A11, SLC66A1, SLC71A2, SLC7A3, SLC9A1, SLF1, SLIRP, SLMAP, SLPI, SLTM, SLX9, SMAD1, SMC4, SMCHD1, SMDT1, SMG7, SMG9, SMPD1, SMUG1, SNAP23, SNRNP40, SNRNP70, SNRPA1, SNRPC, SNRPN, SNTB1, SNW1, SNX14, SNX4, SNX5, SNX6, SNX7, SNX9, SOAT1, SOD2, SORBS3, SORD, SOSTDC1, SP7, SPARC, SPARCL1, SPATA4, SPATS2, SPDL1, SPINK1, SPINT2, SPPL2B, SPRING1, SPTBN1, SPTBN4, SPTSSA, SRD5A3, SREBF1, SREBF2, SREK1, SRFBP1, SRGAP2, SRI, SRP19, SRP68, SRPRB, SRSF10, SRXN1, SSBP4, SSNA1, SST, SSU72, SSX2IP, ST14, ST6GAL1, STAC3, STAG2, STAM, STARD10, STARD3, STEAP4, STIMATE-MUSTN1, STIP1, STK38, STMN4, STOX1, STRA8, STX10, STX12, STX5, STX8, SUGCT, SUGT1, SULT4A1, SUMO2, SUN1, SURF6, SYCP3, SYNJ1, SYNJ2, SYS1, SYT5, SYT7, SYTL2, TACC1, TAF1, TAF10, TAF13, TAF1D, TAF5, TAF6, TAF7, TANK, TAOK3, TAPBPL, TAS1R3, TBC1D10A, TBC1D19, TBC1D9B, TBCA, TBCC, TBCD, TBCK, TBK1, TBP, TBX2, TBX3, TCEA3, TCEAL3, TCERG1, TCF12, TCF4, TCFL5, TEC, TENT4B, TF, TFAP2C, TFB1M, TFG, TGFBR2, THADA, THAP11, THAP6, THOC2, THY1, TIA1, TIGD2, TIMM17B, TIMM8A, TIPARP, TJP2, TJP3, TLCD1, TLE2, TM4SF5, TM7SF2, TM9SF2, TMA7, TMBIM1, TMED2, TMED5, TMEM106A, TMEM117, TMEM123, TMEM126A, TMEM126B, TMEM129, TMEM150A, TMEM150C, TMEM17, TMEM179B, TMEM184C, TMEM209, TMEM230, TMEM242, TMEM245, TMEM26, TMEM33, TMEM41A, TMEM43, TMEM50B, TMEM52, TMEM59, TMEM62, TMEM68, TMEM69, TMEM70, TMEM80, TMEM87A, TMEM88, TMEM98, TNFRSF17, TNFRSF18, TNRC6B, TOB1, TOMM34, TOP2B, TOR1AIP2, TOR1B, TP53BP1, TP53I13, TPCN2, TPGS2, TPPP3, TPR, TPRG1L, TPSB2, TPT1, TRA2B, TRAM1, TRAPPC11, TRDN, TREX1, TREX2, TRIM2, TRIM25, TRIM31, TRIOBP, TRMT6, TSEN34, TSHB, TSKU, TSN, TSPAN3, TSPAN31, TSPAN6, TSPYL2, TSSC4, TST, TTC14, TTC17, TTC21A, TTC27, TTC3, TTC38, TTC39C, TTC8, TTLL1, TTR, TTYH2, TUBA1A, TUBA3D, TUSC3, TUT7, TVP23B, TXN, TXNDC12, TXNDC15, TYRO3, U2AF1, U2AF2, UBA3, UBA52, UBB, UBE2G2, UBE2L3, UBE2Q1, UBE2Q2, UBE2V1, UBE2V2, UBL3, UBP1, UBQLN2, UBR1, UBXN2A, UCK1, UCMA, UCP3, UFC1, UFSP2, UGCG, UGT2B17, UPF3B, UPK1A, UPRT, USP10, USP15, USP36, USP4, USP43, USP48, USP53, USP9X, UTP25, UTP3, UXS1, VAC14, VAV3, VCAN, VDAC1, VEGFC, VIM, VMO1, VPS13B, VPS18, VPS26A, VPS72, VSNL1, VWA8, WASL, WBP1, WBP4, WDFY3, WDR11, WDR3, WDR41, WDR45B, WDR70, WIPI2, WNK1, WNT2B, WT1, WWC3, XPNPEP1, XPO1, XPO4, XRCC5, XYLB, YAP1, YIPF2, YJU2, YTHDC1, YTHDF2, YY1, ZAR1L, ZBBX, ZBED8L, ZBTB37, ZBTB5, ZC3H12D, ZC3H13, ZCCHC3, ZDHHC17, ZDHHC23, ZDHHC9, ZEB1, ZFAND3, ZFP36L1, ZFTRAF1, ZFX, ZKSCAN1, ZMAT3, ZMIZ2, ZMYND10, ZNF106, ZNF148, ZNF177, ZNF197, ZNF207, ZNF215, ZNF22, ZNF346, ZNF354A, ZNF391, ZNF462, ZNF501, ZNF513, ZNF541, ZNF653, ZNF7, ZNF771, ZNF780A, ZNF79, ZNF862, ZNG1B, ZNHIT6, ZNRF1, ZP2, ZP3, ZPR1, ZRANB1, ZW10, ZZEF1

Column: 1471-2164-15-156-S3.xls-UP_in_Meishan_pr-Protein
Caption: greater in the Yorkshire breed and those greater in the Meishan breed. In all, **3**  Additional file 3: Table S3SNEA analyses results  Click here for file
Genes (59): ADIPOQ, AHR, APOA1, AR, ATR, CD40LG, CD86, CEBPD, CNTF, CREB1, CTNNB1, CYB5A, CYP1A1, CYP3A4, ELANE, ERN1, ESR1, FOS, FOXA2, GH1, GHRL, GRM5, GRP, HMGCR, HNRNPA1, IGF1R, IL1B, IL1RN, IL4, IL6, JUN, LDLR, LEF1, LEP, LPL, LSS, MAP2K7, MAPK14, MAPK8, NCOA2, NFATC1, NFATC3, NGF, NR1H3, NR1H4, NR1I3, NR3C1, POU2F1, PPARGC1A, PRKAA1, PTPRC, RUNX2, SGK1, SHH, SIRT1, SP3, TCF3, TFAP2C, TNF

Column: 1471-2164-15-156-S3.xls-UP_in_Yorkshire_pr-Protein
Caption: greater in the Yorkshire breed and those greater in the Meishan breed. In all, **3**  Additional file 3: Table S3SNEA analyses results  Click here for file
Genes (37): APOE, BRCA1, CCKBR, CD151, CHUK, CNTF, COPS5, CYP1A1, CYP2E1, F10, FBXO32, FGF19, FOS, GNRH1, HNF4A, IKZF1, IL1RN, LRP1, MAPK1, MMP3, MSR1, NOS1, NR0B2, NR1I3, NR2F1, PKD1, PRKCZ, PRKN, PTPN6, RORA, SMAD4, SREBF1, TCF4, TFAP2A, TGM2, THRA, VIP
